Paper: PMC12775064
Gene lists read by software from the paper's tables and supplementary files (Rummagene). Names were converted to human gene symbols, whatever the organism studied; row order is not kept.

Column: 41467_2025_68230_MOESM1_ESM.pdf-1-ensembl_gene
Genes (22): C11orf68, COA4, H1-2, H2AC18, H2AC19, H2AC20, H2AC7, H2AC8, H2BC12, H2BC4, H3C1, H3C13, H3C2, H3C3, H3C6, H4C15, H4C3, H4C8, IER5L, KRTAP2-3, PCGF2, PPP1R15A

Column: 41467_2025_68230_MOESM1_ESM.pdf-1-symbol
Genes (25): C11orf68, COA4, H1-2, H2AC18, H2AC19, H2AC20, H2AC7, H2AC8, H2BC12, H2BC4, H3C1, H3C13, H3C2, H3C3, H3C6, H4C15, H4C3, H4C8, IER5L, KRTAP2-3, MT-CO2, MT-CO3, MT-ND1, PCGF2, PPP1R15A
